Paper: PMC7775915
Gene lists read by software from the paper's tables and supplementary files (Rummagene). Names were converted to human gene symbols, whatever the organism studied; row order is not kept.

Column: v1.xml-Table_1-Unnamed_0
Genes (45): ARL2, LYPD3, ID1, THRB, ELOVL3, LMBR1L, SPRY1, SAA1, GPR157, SFT2D2, STEAP4, H2BC12, SLC9A9, COL1A1, COL7A1, SLC40A1, MAL2, PCDH10, HIC2, DUSP2, ELF3, IL1R1, GRIK2, UNC5C, TGFBR2, LAMA4, PARL, ST8SIA4, ARID3A, IRAK2, JAG1, OASL, ADGRG1, ZBTB47, LRRN2, PLSCR4, KRT81, RFK, UNC13D, RPRM, MZT1, GBP2, TMC6, TXNIP, LYPD1

Column: v1.xml-Table_1-MES7_1
Genes (43): GNPDA1, SPA17, BZW1, SESN3, GNB4, CACNA2D1, UHRF1, SMIM13, TMEM255A, IL1RAP, LMAN1, UHMK1, INSIG1, MATN2, LRATD2, NPPB, TRUB1, GSTM3, AMMECR1, OSTC, RRAS2, ARHGAP29, TMEM14B, UBE2W, CAB39, NEK7, TAB3, SEMA3C, DCP2, ANKRD1, EGF, APIP, LIPA, ATL2, ID1, CASP3, SAE1, VGF, FAM167A, FAABTP, TXNRD1, FAM174A, NTN4
